Source: Rummagene, which extracts columns of genes from supplementary tables. Genes are given as human symbols even where the study used another organism, and not in the table's order.

Genes (229): ABRACL ACP7 ADD2 AGO2 ANKLE1 ANLN ANP32E ANXA8 ANXA8L1 APBA2 ARHGAP22 ARL9 AURKB BAG2 BATF3 BCAT1 BMAL2 BOP1 BTG3 BUB1 CA9 CALHM6 CCDC18 CCL5 CD70 CDC20 CDC42EP1 CDC7 CDCA2 CDCA7 CDKN2A CEACAM19 CENPV CENPW CEP55 CGAS CHAC2 CHI3L2 CHODL CHRM3 CHST6 CLSPN COCH COTL1 CPA4 CSTB CT83 CTPS1 CXCL10 CXCL11 CXCL8 CYP27C1 DAPK1 DCLK2 DEK DEPDC1 DEUP1 DIAPH3 DLGAP5 DLX6 DMRTA2 DNAH11 DUOXA1 E2F3 ELAVL2 EN1 EPHB2 ERICH5 ETV4 EVA1A FAM81A FANCB FBXL13 FERMT1 FOSL1 FOXC1 FOXD1 FOXD3 FOXL1 FOXQ1 FRMD5 FSCN1 FXYD5 GALNT13 GALNT14 GBP1 GINS4 GJB3 GJB5 GPR156 GPR161 GPR19 GPR3 GPR55 GPX7 GSDMC GSTP1 H1-1 HAPLN3 HERC5 HJURP HMGA1 HMSD HOMER3 HORMAD1 ICAM1 IGF2BP2 IGF2BP3 IGFBPL1 IL12RB1 IL12RB2 IL31RA IL36RN IRAK1 ITM2C KHDC1 KHDRBS3 KIAA1549L KIF14 KIF18A KIRREL2 KLHDC7B KRT16 LANCL3 LMNB2 LMO4 LPAR3 LY6K LYPD5 MELK MELTF MLLT11 MND1 MOXD1 MTHFD1L MYBL1 MYO10 NCAPG NDC80 NFE2L3 NKX2-5 NLRP10 NUF2 NWD1 OTX1 PANX2 PAX6 PFDN2 PIMREG PLA2G7 PLAC8 PLAUR PLOD1 POLR2F POLR3G POU4F1 POU5F1 PRG2 PRKX PRR18 PRTFDC1 PSAT1 PTK7 PTTG1 PUM3 QPCT QRFPR RBP1 RCN3 RGS20 RIOK1 RNF182 RUMY2 RUNX3 RXFP1 SEL1L3 SERPINB5 SERPINE2 SH2D5 SH3BP1 SHISAL1 SKA3 SKP2 SLC16A1 SLC25A53 SLC36A4 SLC6A2 SMCO2 SMOX SPATA12 SRD5A1 SRPK1 SRSF12 STAC STIL SUSD5 SYCP2L SYT16 TAFA3 TAP2 TBX19 TERT TFAP2E TGFBI THEMIS2 TLR6 TLX3 TMCC2 TMEFF1 TMEM158 TMEM171 TMEM45A TMPRSS5 TNIP3 TOX TPX2 TTC22 TTK TYMS UBASH3B UCHL1 UGT8 ULBP2 UPP1 VANGL2 VASH2 VSNL1 WNT10A ZNF280B
Column: 12885_2017_3726_MOESM18_ESM.xls-Plan1-Gene
Caption: datasets were processed following the same approach used for the TCGA datasets (Additional File **18**)  Evaluation of external Array Express datasets. (A) E-MTAB-365, E-GEOD-65216, E-GEOD-12276, E-MTAB-1547, E-GEOD-3494, E-GEOD-4922 and E-GEOD-1456 expression profiles of ESR1, PGR and ERBB2 and bimodal adjustment (green for samples with lower expression and blue for samples with higher expression). (B) Number of tissues negative (pink) and positive (purple) for each marker as well as for all three markers. (C) Venn diagrams between our identified target list and the upregulated genes identified through TNBC versus non-TNBC analysis of all external datasets. At the intersection of the smaller (genes from our list) and larger circles (upregulated genes from the external datasets), the numbers and percentages of genes in agreement are provided, positioned upwards (XLS 47 kb)

Paper: PMC5688804
